Paper: PMC11166079
Source: Rummagene, which extracts columns of genes from supplementary tables. Genes are given as human symbols even where the study used another organism, and not in the table's order.

Column: fvets-11-1378826.nxml-Table_1-Unnamed_0
Genes (5): CD4 CD5 CD8A CR2 ITGB2
